Paper: PMC9716097
Source: Rummagene, which extracts columns of genes from supplementary tables. Genes are given as human symbols even where the study used another organism, and not in the table's order.

Column: DataSheet_1.docx-0-Gene
Caption: Chemicals (Biomed, Beijing, China) and the sequence details are listed in Supporting Information ( **Table S1**)  Click here for additional data file
Genes (8): F11R FFAR4 FAS GAPDH FFAR1 REG3G TJP1 ACOX1
